Paper: PMC7774285
Source: Rummagene, which extracts columns of genes from supplementary tables. Genes are given as human symbols even where the study used another organism, and not in the table's order.

Column: ao0c05388.nxml--name_abbreviation
Caption: as potential markers for MCAO-induced stroke and the role of nuciferine are shown in **Table 3**  Full Names of the Potential Protein TargetsaPLA212/15-LOXSPHK1SPHK2IDHGOT1AGXT2CYP2BFADSDLDHGPT
Genes (7): AGXT2, CYP2B6, DLD, GOT1, GPT, SPHK1, SPHK2
